Source: Rummagene, which extracts columns of genes from supplementary tables. Genes are given as human symbols even where the study used another organism, and not in the table's order.

Genes (9): ALOX15B, AMPH, CAV1, CSMD1, NEBL, OLAH, PGF, SDC1, XIRP2
Column: v1.xml-Table_2-Gene_symbol

Genes (6): ALOX15B, AMPH, CAV1, CSMD1, NEBL, OLAH
Column: keag560_supplementary_data.docx-0-Genes

Paper: PMC13743429
